Paper: PMC7196071
Source: Rummagene, which extracts columns of genes from supplementary tables. Genes are given as human symbols even where the study used another organism, and not in the table's order.

Column: CAM4-9-3043-s006.xlsx-Sheet1-Samples
Caption: Supinfo1  Click here for additional data file
Genes (240): AASDH, ABCA4, ABCF1, ACADM, ACER3, ACKR5, ACTR5, ADCK5, ADRM1, AKAP1, ALG3, ANK3, ANKRD17, AP2A1, ARHGAP1, ATP10D, B3GNT4, BCL2L1, BET1L, BMP6, C5orf15, CAPN2, CARHSP1, CBR4, CD2BP2, CDC14A, CDH26, CEP250, CEPT1, CHLSN, CIAO2B, CLCN7, CLSTN3, COG8, CORO1B, CPB2, CRYZL1, CTBS, CTNNB1, CTNNBL1, DAGLA, DBT, DENND2D, DGLUCY, DHX38, DIDO1, DIS3L, DMXL1, DNAJB14, DNAJC5, DNTTIP1, DPP8, DPP9, DTWD1, DUSP3, DYRK2, E2F4, E4F1, ECE2, ECPAS, EDEM1, ERGIC3, F2RL3, FARS2, FBRS, FBXL18, FEM1B, FER, FLAD1, FLOT2, GABRR2, GALNT1, GALNT17, GALNT7, GATM, GDA, GEMIN6, GGA3, GOLM1, GOSR2, GPR137, GSK3A, GTF3C4, HAX1, HDGF, HGS, HPD, HSF1, IL40, INHA, INO80B, INO80E, ISG20L2, IZUMO2, KDM4A, KIF25, LIAS, LRRN4, LSM14B, LSS, LTBR, LY6G5C, MAN2A2, MANBA, MANBAL, MAPKAPK2, MAZ, MEF2B, MICOS13, MIER1, MOCS3, MON1A, MVD, MYBL2, MYCBP2, MYO5C, MYO9B, NAA25, NALF2, NAPA, NAPSA, NBEAL1, NFASC, NFS1, NKTR, NTM, OFD1, PAM16, PANK4, PCBP3, PCIF1, PDPR, PI4KB, PIGU, PITRM1, PODN, PODXL, POLR2C, PPP1R11, PPP1R12C, PPP3CA, PRPF6, PRSS50, PSMB7, PTGR3, PUM1, PXK, R3HDML, RAB11A, RAB11FIP2, RAB18, RALBP1, RARA, RASSF6, RBM25, RBM42, RBPJ, RCVRN, RELL1, RELN, REPIN1, RNF111, RNF114, RNF145, RNF166, RNF26, RPA3, RPS21, RUFY3, RXRB, SACM1L, SAMD10, SCAMP3, SDAD1, SEMA5B, SET, SF3B4, SGCB, SH3BP2, SH3KBP1, SHC1, SLC19A1, SLC22A1, SLC30A7, SLC35H1, SLC45A3, SLCO4A1, SNX1, SPACA4, SPINK6, SRCAP, SRF, STRN3, STX12, TACC1, TAF10, TCF12, TEX261, TJAP1, TM2D3, TM9SF4, TMEM144, TMPRSS6, TMX3, TRIB1, TRIM54, TRPC4AP, TTI1, UACA, UBAP2L, UBL5, UGDH, UPP2, USO1, USP21, USP3, USP46, USP48, VPS13C, VPS13D, VPS25, VPS72, WDR11, WWP2, XAB2, XPR1, YTHDC1, ZBTB22, ZBTB34, ZC3H18, ZFP41, ZNF14, ZNF189, ZNF576, ZNF687, ZNF689, ZNF71, ZNF83, ZRSR2, ZSWIM3
